Paper: PMC12405457
Source: Rummagene, which extracts columns of genes from supplementary tables. Genes are given as human symbols even where the study used another organism, and not in the table's order.

Column: 41467_2025_63629_MOESM1_ESM.pdf-7-Gene_Symbol
Genes (34): BMP7, CCL23, CCR3, CEBPE, CLC, COL1A1, CPA3, EPHA1, FBXL7, FCER1A, GATA1, GATA2, GSDMC, HDC, HIC1, HRH4, IL13, IL4, IL5, IL5RA, MS4A2, MUC16, NOS2, P2RY1, PAPSS1, POSTN, RNASE2, RNASE3, SIGLEC8, SMAD1, SPNS3, TPSAB1, TRPM4, VIPR1

Column: 41467_2025_63629_MOESM3_ESM.xlsx-Genes_of_Interest_List-PAPSS1
Genes (22): CCL23, CCR3, CEBPE, CLC, CPA3, FCER1A, GATA1, GATA2, HDC, HIC1, HRH4, IL13, IL4, IL5, IL5RA, MS4A2, POSTN, RNASE2, RNASE3, SIGLEC8, SPNS3, TPSAB1

Column: 41467_2025_63629_MOESM3_ESM.xlsx-Pairwise_Results_significant-Gene1; 41467_2025_63629_MOESM3_ESM.xlsx-Pairwise_Results_significant-Gene1_consensus_symbol
Genes (118): ABCC1, ACACB, ACSM3, AK2, AKAP12, ALOX15, ANKRD6, AOC1, ARSB, AURKA, BCL9, CACNG6, CACNG8, CAMK1, CAT, CCDC170, CCL24, CCR3, CD101, CD244, CDK15, CEBPE, CLC, CPA3, CTNS, CYSLTR2, EFR3B, ENPP3, EPN2, FAAH, FBP1, FCER1A, FCGR2B, GALNT6, GATA1, GATA2, GFI1B, GFOD1, GGT5, GIPR, GPR42, GSE1, GSTM2, HIC1, HRH4, HYAL3, IL13, IL33R, IL4, IL5, IL5RA, INPP1, IQSEC2, KCNH2, KCNJ8, KCNK6, KCTD15, LGALS12, LRRC17, MARCHF3, MGME1, MS4A2, MTFR1L, MYCT1, NTAN1, P2RY2, PAFAH2, PAPSS1, PDE4A, PDE4D, PIP5K1B, PMP22, PRKAB1, PRR5L, PRSS33, PTGDR2, PTGER3, PTGS1, PYROXD2, REXO5, RIMKLA, RNASE3, RPS6KA2, S1PR1, SEMA4C, SFPQ, SHISAL2A, SIGLEC8, SLC25A20, SLC29A1, SLC45A3, SLC47A1, SLC7A8, SLCO4C1, SMAD7, SMPD3, SNTB1, SOCS2, SPNS3, SURF6, SUSD1, SVOPL, SYNE1, TATDN2, TEC, TIAM2, TMCC2, TMEM248, TMIGD3, TNIK, TNNT1, TRPC6, TSPAN18, WFIKKN1, WNT5A, WNT5B, ZNF3, ZNF597

Column: 41467_2025_63629_MOESM3_ESM.xlsx-Pairwise_Results_significant-Gene2; 41467_2025_63629_MOESM3_ESM.xlsx-Pairwise_Results_significant-Gene2_consensus_symbol
Genes (118): ABCC1, ABTB2, ACOT11, ADARB1, ADI1, AJAP1, ALOX15, ANKRD55, ARL4C, BNC2, CACNG8, CAT, CCL23, CCR3, CD244, CLC, COLGALT2, CPA3, CPLX2, CYP7B1, CYSLTR2, DACH1, ENPP3, FBP1, FCER1A, FFAR3, GALNT6, GAS2, GATA2, GFI1B, GFOD1, GGT5, GPR42, GSE1, GSTM2, HDC, HES6, HIC1, HRH4, HYAL3, IGFBP6, IL13, IL34, IL5, IL5RA, INPP1, KCTD15, LGALS12, LONRF2, MARCHF3, MFSD6L, MGME1, MINAR1, MROH7, MS4A2, NKD1, NTAN1, NTRK1, OLIG1, P2RY2, PAFAH2, PAPSS1, PAQR7, PDE4D, PIP5K1B, PLAAT5, PMP22, PRR5L, PRSS33, PTGDR2, PTGS1, PYROXD2, RAB44, RD3, RIMKLA, RNASE2, RNASE3, RTL10, SEMA4C, SF3A3, SFPQ, SHISAL2A, SIAH2, SIGLEC8, SLC18A2, SLC24A3, SLC25A20, SLC45A3, SLC47A1, SLCO4C1, SMPD3, SNTB1, SORD, SPATA9, SPNS3, SRGAP3, STAC, SUOX, SURF4, SURF6, SVIP, TAL1, TATDN2, TEC, TGM2, TIAM2, TMEM248, TMEM273, TNIK, TOGARAM2, TRIM36, TSPAN18, TTC7B, VSTM1, WNT5A, XXYLT1, ZNF34, ZNF597

Column: 41467_2025_63629_MOESM3_ESM.xlsx-Gene_Pair_List_LOC-PAPSS1
Genes (145): ABTB2, ACACB, ACOT11, ACSM3, ADARB1, ADI1, AJAP1, AKAP12, ALOX15, ANKRD55, ANKRD6, ARL4C, ARSB, AURKA, BCL9, BNC2, CACNG6, CACNG8, CAMK1, CAT, CCDC170, CCL23, CCR3, CD244, CDK15, CEBPE, CLC, COLGALT2, CPLX2, CTNS, CYP7B1, CYSLTR2, DACH1, EFR3B, ENPP3, EPN2, FAAH, FBP1, FCGR2B, FFAR3, GALNT6, GAS2, GATA1, GFI1B, GFOD1, GGT5, GIPR, GSE1, GSTM2, HES6, HIC1, HRH4, HYAL3, IGFBP6, IL13, IL33R, IL34, IL5RA, INPP1, IQSEC2, KCNH2, KCNJ8, KCNK6, KCTD15, LGALS12, LONRF2, LRRC17, MFSD6L, MGME1, MINAR1, MROH7, MTFR1L, MYCT1, NKD1, NTAN1, NTRK1, P2RY2, PAFAH2, PAQR7, PDE4A, PDE4D, PIP5K1B, PLAAT5, PMP22, PRKAB1, PRR5L, PRSS33, PTGDR2, PTGER3, PTGS1, PYROXD2, RAB44, REXO5, RIMKLA, RNASE2, RNASE3, RPS6KA2, RTL10, SF3A3, SIGLEC8, SLC18A2, SLC24A3, SLC25A20, SLC29A1, SLC45A3, SLC47A1, SLC7A8, SLCO4C1, SMAD7, SMPD3, SNTB1, SOCS2, SORD, SPATA9, SPNS3, SRGAP3, STAC, SUOX, SURF4, SURF6, SUSD1, SVIP, SYNE1, TAL1, TEC, TGM2, TIAM2, TMCC2, TMEM248, TMEM273, TMIGD3, TNIK, TNNT1, TOGARAM2, TRIM36, TRPC6, TSPAN18, TTC7B, VSTM1, WFIKKN1, WNT5A, WNT5B, XXYLT1, ZNF34, ZNF597

Column: 41467_2025_63629_MOESM3_ESM.xlsx-Gene_Pair_List_LOC-CCR3
Genes (62): ABCC1, ACACB, ACSM3, ALOX15, CAMK1, CAT, CCL23, CD101, CEBPE, CLC, CTNS, CYSLTR2, DACH1, EPN2, FBP1, GALNT6, GATA1, GSE1, GSTM2, HRH4, HYAL3, INPP1, KCNH2, KCNK6, LGALS12, MARCHF3, MGME1, MTFR1L, P2RY2, PAFAH2, PAPSS1, PDE4D, PIP5K1B, PMP22, PRSS33, PTGDR2, PTGS1, PYROXD2, RAB44, RD3, RPS6KA2, S1PR1, SHISAL2A, SIGLEC8, SLC25A20, SLC29A1, SLC45A3, SLC47A1, SLC7A8, SLCO4C1, SMAD7, SMPD3, SPNS3, SRGAP3, SVIP, SYNE1, TATDN2, TEC, TIAM2, TMEM273, VSTM1, ZNF597

Column: 41467_2025_63629_MOESM3_ESM.xlsx-Gene_Pair_List_LOC-HIC1
Genes (32): ABCC1, ACACB, ALOX15, AOC1, CD101, CEBPE, CLC, CYSLTR2, DACH1, EPN2, GATA1, GFI1B, GSE1, GSTM2, HRH4, HYAL3, IL33R, LGALS12, MARCHF3, PAPSS1, PIP5K1B, PRSS33, PTGDR2, PYROXD2, SIGLEC8, SLC24A3, SLC25A20, SLC47A1, SLCO4C1, SOCS2, TNIK, TSPAN18

Column: 41467_2025_63629_MOESM3_ESM.xlsx-Gene_Pair_List_LOC-SPNS3
Genes (29): ABCC1, ACSM3, ALOX15, AOC1, AURKA, BCL9, CACNG8, CAT, CCR3, CD244, CEBPE, GFOD1, HRH4, HYAL3, INPP1, MGME1, PAPSS1, PIP5K1B, PRSS33, PYROXD2, S1PR1, SF3A3, SFPQ, SHISAL2A, SLCO4C1, SOCS2, SYNE1, TEC, TIAM2

Column: 41467_2025_63629_MOESM3_ESM.xlsx-Gene_Pair_List_LOC-SIGLEC8
Genes (27): ABCC1, CAT, CCL23, CCR3, CYSLTR2, DACH1, GFOD1, GSE1, HIC1, HYAL3, IL5RA, LGALS12, MGME1, P2RY2, PAPSS1, PIP5K1B, PLAAT5, PMP22, PRSS33, PYROXD2, SF3A3, SFPQ, SHISAL2A, TIAM2, TSPAN18, VSTM1, ZNF597

Column: 41467_2025_63629_MOESM3_ESM.xlsx-Gene_Pair_List_LOC-CCL23
Genes (41): ABCC1, ACACB, ACSM3, ALOX15, AURKA, CCR3, CEBPE, CLC, CTNS, CYSLTR2, GATA1, GSE1, GSTM2, HRH4, HYAL3, IL33R, IL5RA, IQSEC2, KCTD15, MGME1, MYCT1, PAPSS1, PIP5K1B, PRSS33, PYROXD2, RIMKLA, S1PR1, SIGLEC8, SLC29A1, SLC45A3, SMPD3, SNTB1, SOCS2, SURF6, SYNE1, TEC, TIAM2, TNIK, TRPC6, TSPAN18, ZNF3

Column: 41467_2025_63629_MOESM3_ESM.xlsx-Gene_Pair_List_LOC-GATA1
Genes (19): ABCC1, CAT, CCL23, CCR3, CYSLTR2, DACH1, GPR42, HIC1, HYAL3, MARCHF3, P2RY2, PAPSS1, PIP5K1B, PRR5L, SF3A3, SFPQ, SLC25A20, TSPAN18, VSTM1

Column: 41467_2025_63629_MOESM3_ESM.xlsx-Gene_Pair_List_LOC-CEBPE
Genes (33): ABCC1, ALOX15, CCL23, CCR3, CYSLTR2, DACH1, FBP1, GFOD1, GGT5, GPR42, GSE1, GSTM2, HIC1, HYAL3, LGALS12, MGME1, P2RY2, PAPSS1, PIP5K1B, PMP22, PRR5L, PRSS33, PTGDR2, PYROXD2, SF3A3, SHISAL2A, SLC25A20, SMPD3, SNTB1, SPNS3, SVIP, TNIK, VSTM1

Column: 41467_2025_63629_MOESM3_ESM.xlsx-Gene_Pair_List_LOC-RNASE2
Genes (7): BCL9, INPP1, PAPSS1, PIP5K1B, PYROXD2, SVOPL, TEC

Column: 41467_2025_63629_MOESM3_ESM.xlsx-Gene_Pair_List_LOC-RNASE3
Genes (11): ABCC1, CDK15, ENPP3, GSTM2, IQSEC2, PAPSS1, PIP5K1B, PYROXD2, SLC24A3, SURF6, SVOPL

Column: 41467_2025_63629_MOESM3_ESM.xlsx-Gene_Pair_List_LOC-HRH4
Genes (51): ABCC1, CAMK1, CAT, CCL23, CCR3, CD244, CPLX2, CYSLTR2, DACH1, EPN2, FBP1, GFOD1, GPR42, GSE1, HES6, HIC1, HYAL3, INPP1, LGALS12, MARCHF3, OLIG1, P2RY2, PAPSS1, PDE4D, PIP5K1B, PMP22, PRR5L, PRSS33, PTGDR2, PTGS1, PYROXD2, RAB44, RPS6KA2, SF3A3, SFPQ, SHISAL2A, SLC18A2, SLC29A1, SMPD3, SOCS2, SPNS3, SURF4, SVIP, SYNE1, TATDN2, TEC, TIAM2, TMEM248, TSPAN18, VSTM1, ZNF597

Column: 41467_2025_63629_MOESM3_ESM.xlsx-Gene_Pair_List_LOC-IL5RA
Genes (21): ABCC1, AK2, AOC1, CCL23, CD244, GFOD1, MGME1, P2RY2, PAPSS1, PDE4D, PMP22, PTGS1, SHISAL2A, SIGLEC8, SLC25A20, SNTB1, SORD, SVIP, TEC, TMEM248, VSTM1

Column: 41467_2025_63629_MOESM3_ESM.xlsx-Gene_Pair_List_LOC-CLC
Genes (15): ABCC1, CCL23, CCR3, DACH1, HIC1, HYAL3, MARCHF3, P2RY2, PAPSS1, PIP5K1B, SFPQ, SLC25A20, TEC, TIAM2, VSTM1

Column: 41467_2025_63629_MOESM3_ESM.xlsx-Gene_Pair_List_LOC-FCER1A
Genes (5): AOC1, CAT, GSE1, HYAL3, PIP5K1B

Column: 41467_2025_63629_MOESM3_ESM.xlsx-Gene_Pair_List_LOC-CPA3
Genes (7): GPR42, IGFBP6, MARCHF3, NTAN1, SF3A3, SFPQ, TNIK

Column: 41467_2025_63629_MOESM3_ESM.xlsx-Gene_Pair_List_GOC-IL5
Genes (5): CCL24, GATA2, IL13, SEMA4C, WNT5A

Column: 41467_2025_63629_MOESM3_ESM.xlsx-Non-significant_genes-List_of_genes_without_any_significant_DGC
Genes (20): ADORA2B, AZIN2, CCL13, CD1A, CD276, CLEC4G, DNASE1L3, FETUB, IGLON5, ITGB1BP2, KHDRBS3, MMP10, PACSIN1, POSTN, PPP1R14A, PTCRA, PTPRS, RAMP1, SPINT2, TPSAB1

Column: 41467_2025_63629_MOESM3_ESM.xlsx-Coordinates_for_Figure_4a-gene; 41467_2025_63629_MOESM3_ESM.xlsx-Coordinates_for_Figure_4a-gene_name
Genes (242): ABCC1, ABTB2, ACACB, ACOT11, ACSM1, ACSM3, ADAMTS14, ADARB1, ADI1, ADORA2B, AJAP1, AK2, AKAP12, ALOX15, ANKRD55, ANKRD6, AOC1, AP3M2, ARL4C, ARSB, ASIC3, ASPNAT, ATG16L1, AURKA, AZIN2, BAHCC1, BCL9, BIK, BNC2, C15orf61, CACNG6, CACNG8, CAMK1, CAT, CCDC170, CCL13, CCL17, CCL23, CCL24, CCND2, CCR3, CD101, CD1A, CD1B, CD209, CD244, CD276, CD69, CDK15, CEBPE, CENPV, CISH, CLC, CLEC4G, COLGALT2, COX19, CPA3, CPLX2, CST1, CTNS, CYP4F12, CYP7B1, CYSLTR2, DACH1, DNASE1L3, EFR3B, ENPP3, EPN2, FAAH, FAM124B, FBP1, FCER1A, FCGR2B, FETUB, FFAR3, GALNT6, GAS2, GATA1, GATA2, GCSAML, GFI1B, GFOD1, GFRA2, GGT5, GIPR, GNA15, GPR42, GSE1, GSTM2, HDC, HES6, HIC1, HRH4, HYAL3, IGFBP6, IGLON5, IL13, IL17RB, IL33R, IL34, IL3RA, IL4, IL5, IL5RA, INPP1, IQSEC2, ITGA2B, ITGB1BP2, ITLN1, ITM2A, KCNH2, KCNJ8, KCNK10, KCNK6, KCTD15, KHDRBS3, KIAA1755, LGALS12, LONRF2, LRRC17, MAP1A, MARCHF3, MFSD6L, MGME1, MINAR1, MMP10, MRC1, MROH7, MS4A2, MTFR1L, MYB, MYCT1, MYH3, NKD1, NTAN1, NTRK1, OLFM2, OLIG1, OLIG2, P2RY2, PACSIN1, PAFAH2, PAPSS1, PAQR7, PDE4A, PDE4D, PDGFD, PEX11G, PHETA1, PIP5K1B, PLAAT5, PMP22, POSTN, PPP1R14A, PRKAB1, PRR5L, PRSS21, PRSS33, PTCRA, PTGDR2, PTGER3, PTGS1, PTPRS, PYROXD2, QPRT, RAB44, RAMP1, RD3, REXO5, RIMKLA, RNASE2, RNASE3, RPS6KA2, RTL10, S1PR1, SCUBE1, SEMA4C, SF3A3, SFPQ, SHISAL2A, SIAH2, SIGLEC8, SLC16A14, SLC18A2, SLC24A3, SLC25A20, SLC29A1, SLC35E1, SLC45A3, SLC47A1, SLC4A3, SLC7A8, SLCO4C1, SMAD7, SMPD3, SNTB1, SOCS2, SORD, SPATA9, SPINT2, SPNS3, SRGAP3, SSBP3, STAC, SUOX, SURF4, SURF6, SUSD1, SVIP, SVOPL, SYNE1, TAL1, TATDN2, TEC, TFF3, TGM2, THBS4, TIAM2, TMCC2, TMEM248, TMEM273, TMIGD3, TNFRSF12A, TNIK, TNNT1, TOGARAM2, TPSAB1, TRIM36, TRPC6, TSPAN18, TTC7B, VSTM1, WFIKKN1, WNT5A, WNT5B, XK, XXYLT1, ZNF3, ZNF34, ZNF44, ZNF597, ZSCAN9

Column: 41467_2025_63629_MOESM4_ESM.xlsx-Significant_Genes_List-P2RY1
Genes (40): ATL1, BMP7, CAPN13, CDC42BPA, CFH, CHDH, CMTM8, COL1A1, CPAMD8, CPE, DBNDD1, DHRS11, EPHA1, FAM171A1, FBXL7, FERMT2, GLIS3, GSDMC, HID1, LAMA5, LAMB2, LGR4, MUC16, NOS2, OBSL1, PARD3B, PLXNB1, PON2, PTGR1, RAB15, SERPINB10, SHC2, SLC9A2, SMAD1, SOX21, TMEM116, TNS2, TOM1L1, TRPM4, VIPR1

Column: 41467_2025_63629_MOESM4_ESM.xlsx-Pairwise_Results_significant-Gene1
Genes (27): BMP7, CAPN13, CDC42BPA, CFH, CHDH, CMTM8, COL1A1, CPAMD8, CPE, DBNDD1, FAM171A1, GLIS3, GSDMC, HID1, LAMB2, NOS2, PARD3B, PLXNB1, PON2, PTGR1, RAB15, SHC2, SMAD1, TNS2, TOM1L1, TRPM4, VIPR1

Column: 41467_2025_63629_MOESM4_ESM.xlsx-Pairwise_Results_significant-Gene2; 41467_2025_63629_MOESM4_ESM.xlsx-Pairwise_Results_significant-Gene2_consensus_symbol
Genes (25): ATL1, CAPN13, CMTM8, COL1A1, DHRS11, EPHA1, FAM171A1, FBXL7, FERMT2, GLIS3, LAMA5, LAMB2, LGR4, MUC16, NOS2, OBSL1, P2RY1, PARD3B, PLXNB1, PON2, SERPINB10, SLC9A2, SMAD1, SOX21, TMEM116

Column: 41467_2025_63629_MOESM4_ESM.xlsx-Pairwise_Results_significant-Gene1_consensus_symbol
Genes (26): BMP7, CAPN13, CDC42BPA, CFH, CHDH, CMTM8, COL1A1, CPAMD8, CPE, DBNDD1, FAM171A1, GLIS3, GSDMC, HID1, LAMB2, NOS2, PARD3B, PLXNB1, PON2, PTGR1, RAB15, SHC2, SMAD1, TOM1L1, TRPM4, VIPR1

Column: 41467_2025_63629_MOESM4_ESM.xlsx-Gene_Pair_Lists_GOC-NOS2
Genes (6): DBNDD1, OBSL1, P2RY1, PARD3B, PON2, SLC9A2

Column: 41467_2025_63629_MOESM4_ESM.xlsx-Gene_Pair_Lists_GOC-CMTM8
Genes (6): CFH, GLIS3, GSDMC, LGR4, SHC2, SMAD1

Column: 41467_2025_63629_MOESM4_ESM.xlsx-Gene_Pair_Lists_GOC-SMAD1
Genes (7): CDC42BPA, CMTM8, CPE, LGR4, PARD3B, PON2, VIPR1

Column: 41467_2025_63629_MOESM4_ESM.xlsx-Gene_Pair_Lists_GOC-CHDH
Genes (8): COL1A1, FERMT2, GLIS3, LAMA5, LAMB2, MUC16, PLXNB1, SOX21

Column: 41467_2025_63629_MOESM4_ESM.xlsx-Non-significant_genes-List_of_genes_without_any_significant_DGC
Genes (166): ABCB11, ACER2, ADAMTSL5, AFAP1, AFAP1L1, AKR1C1, AMIGO1, AMN, ANKRD35, ANKRD36, APBA1, ARHGAP20, ARHGAP29, ARHGAP42, ARHGEF26, ARPIN, B3GNT6, B4GALNT3, BCAM, C4orf36, CABLES1, CALD1, CARD10, CAV1, CCDC68, CDC42EP5, CDR2L, CEP72, CFTR, CLCN2, CMYA5, COX7A1, CRIP2, CXCL14, CYB5R2, CYP2B6, CYP4F11, DEGS2, DIP2C, DMRTA2, DMTN, DOCK3, EDN2, EHD2, EPS8L3, EYA4, FAAH2, FAT2, FAXC, FCGBP, FGFBP1, FKBP1B, FOXA3, FOXN4, FRAS1, FST, FZD8, GNA11, GNAL, GOLGA7B, GPR161, GPR37L1, HMGB3, HPDL, HYAL1, IGSF3, IGSF9, KALRN, KANK3, KAZALD1, LAYN, LDHD, LIPG, LIPT2, LPIN3, LRP5, LRRC26, LTBP1, LYPD6B, MAPK10, MARK1, MESP1, MGST1, MID1, MISP3, MKRN2OS, MORC4, MPV17L, MRAP2, MSLN, MYRF, NAV2, NFATC4, NIPAL2, NLGN2, NOXA1, NPDC1, OPHN1, OTUD3, PARVA, PCGF2, PDE4C, PER2, PGF, PLEKHG5, PLEKHH1, PLXDC1, PRRX2, PRSS16, PTK7, PTPN21, PTPRM, PXDN, RAB40B, RAP1GAP, RASSF9, RBBP8NL, REEP6, RGMA, RNF183, RNF43, SCARA3, SCD5, SCGB1A1, SCGB3A1, SELENBP1, SEMA3A, SEMA4G, SEZ6L2, SIX5, SLC26A4, SLC2A12, SLC4A4, SLC6A20, SLC9A3, SLCO2A1, SMCO2, SPDEF, ST6GALNAC1, STPG1, SYTL2, TBX6, TEAD4, TFF1, TFPI2, TLE2, TMEM125, TMEM139, TMEM171, TMEM238, TMEM53, TNC, TNS4, TPPP, TRIM45, TTC6, TUBB2A, TUSC3, UGT2A1, ULBP2, VSIG1, WNT4, WTIP, ZNF286A, ZNF662, ZNF823

Column: 41467_2025_63629_MOESM4_ESM.xlsx-Coordinates_for_Figure_5a-gene; 41467_2025_63629_MOESM4_ESM.xlsx-Coordinates_for_Figure_5a-gene_name
Genes (207): ABCB11, ACER2, ADAMTSL5, AFAP1, AFAP1L1, AKR1C1, AMIGO1, AMN, ANKRD35, ANKRD36, APBA1, ARHGAP20, ARHGAP29, ARHGAP42, ARHGEF26, ARPIN, ATL1, B3GNT6, B4GALNT3, BCAM, BMP7, C4orf36, CABLES1, CALD1, CAPN13, CARD10, CAV1, CCDC68, CDC42BPA, CDC42EP5, CDR2L, CEP72, CFH, CFTR, CHDH, CLCN2, CMTM8, CMYA5, COL1A1, COX7A1, CPAMD8, CPE, CRIP2, CXCL14, CYB5R2, CYP2B6, CYP4F11, DBNDD1, DEGS2, DHRS11, DIP2C, DMRTA2, DMTN, DOCK3, EDN2, EHD2, EPHA1, EPS8L3, EYA4, FAAH2, FAM171A1, FAT2, FAXC, FBXL7, FCGBP, FERMT2, FGFBP1, FKBP1B, FOXA3, FOXN4, FRAS1, FST, FZD8, GLIS3, GNA11, GNAL, GOLGA7B, GPR161, GPR37L1, GSDMC, HID1, HMGB3, HPDL, HYAL1, IGSF3, IGSF9, KALRN, KANK3, KAZALD1, LAMA5, LAMB2, LAYN, LDHD, LGR4, LIPG, LIPT2, LPIN3, LRP5, LRRC26, LTBP1, LYPD6B, MAPK10, MARK1, MESP1, MGST1, MID1, MISP3, MKRN2OS, MORC4, MPV17L, MRAP2, MSLN, MUC16, MYRF, NAV2, NFATC4, NIPAL2, NLGN2, NOS2, NOXA1, NPDC1, OBSL1, OPHN1, OTUD3, P2RY1, PARD3B, PARVA, PCGF2, PDE4C, PER2, PGF, PLEKHG5, PLEKHH1, PLXDC1, PLXNB1, PON2, PRRX2, PRSS16, PTGR1, PTK7, PTPN21, PTPRM, PXDN, RAB15, RAB40B, RAP1GAP, RASSF9, RBBP8NL, REEP6, RGMA, RNF183, RNF43, SCARA3, SCD5, SCGB1A1, SCGB3A1, SELENBP1, SEMA3A, SEMA4G, SERPINB10, SEZ6L2, SHC2, SIX5, SLC26A4, SLC2A12, SLC4A4, SLC6A20, SLC9A2, SLC9A3, SLCO2A1, SMAD1, SMCO2, SOX21, SPDEF, ST6GALNAC1, STPG1, SYTL2, TBX6, TEAD4, TFF1, TFPI2, TLE2, TMEM116, TMEM125, TMEM139, TMEM171, TMEM238, TMEM53, TNC, TNS2, TNS4, TOM1L1, TPPP, TRIM45, TRPM4, TTC6, TUBB2A, TUSC3, UGT2A1, ULBP2, VIPR1, VSIG1, WNT4, WTIP, ZNF286A, ZNF662, ZNF823
